Gene lists read by software from the paper's tables and supplementary files (Rummagene). Names were converted to human gene symbols, whatever the organism studied; row order is not kept.

Genes (286): ABCA13 ABCB5 ABHD8 ACAN ACCSL ACTL8 ACTR5 ADAMTS12 ADGRB3 ADGRG2 ADGRV1 ADSS2 AFG2A AGFG1 AGT AHNAK ALG13 ANK2 ANK3 ANKRD30B ANO1 AP4E1 APC ARHGAP27 ARHGEF10L ARHGEF12 ARHGEF9 ARID3A ASCC3 ASXL3 ATG2A ATP13A4 ATP7B ATP8B2 ATXN2 BIRC6 BLTP1 BNC2 BPTF BRD8 BRIP1 BUB1 CADM3 CARD6 CARMIL1 CCDC88B CDC16 CENPE CENPF CFAP221 CFAP65 CFH CHD8 CHIA CILP CLIP3 CLTC CMTR1 CMYA5 COL14A1 COL6A5 COL6A6 CPXM1 CSMD1 CYP27A1 DAAM2 DCHS2 DDX18 DDX60 DISP3 DKK3 DMD DMXL1 DMXL2 DNAH11 DNAH7 DNAH8 DNAH9 DNAJC21 DNMT3L DPRX DPYSL2 DRC5 DYNC1H1 DYSF EBF3 EFCAB5 EIF2AK1 ELAVL2 EPHA2 EPPK1 ERBB3 ETS2 F10 FAM184A FAM91A1 FASN FAT3 FCRL4 FDFT1 FGD1 FGR FIGN FKBP15 FLG2 FMN2 FN1 FOXR2 FRMD4B FSHR GCNA GIPC3 GLB1L GPR171 GPRIN3 GSTA3 GTF2I HAS1 HECTD2 HLA-A HPSE2 HUWE1 IFIH1 IL33R IL6ST INPP4B INPP5D IQGAP2 IQSEC1 ITGB2 ITPR1 ITPR2 JAZF1 JMY KCNH4 KHK KIAA1549L KIF13B KIF23 KL KLHL5 KMT2B KMT2C LINGO4 LRGUK LRRC27 LRRN1 LRRTM3 MAP3K5 MAP4K1 MDN1 MGA MGME1 MKNK2 MMP10 MMP20 MROH2B MSN MUC2 MYCBP2 MYPN NAA16 NAV3 NEDD4 NEFM NETO1 NLRP10 NLRP12 NLRP2 NLRP4 NPAT NSUN3 NYNRIN OR10G4 OR8K3 PA2G4 PAX1 PCDHGA6 PCLO PDGFRA PDS5B PDZD2 PDZRN4 PEG3 PIK3C2B PIK3R4 PITPNM1 PIWIL3 PKP3 PLCE1 PLEC PLXNB1 PPARGC1A PPFIA2 PPIP5K2 PRKCB PRKDC PROKR2 PRUNE2 PSTK PTBP1 PTPRD PTPRJ QTGAL R3HDM1 RAB1B RABEP1 RB1CC1 RECK REL RIF1 RIMKLA SASH1 SAXO2 SCAP SCN2A SEPTIN14 SERPINA9 SERTAD4 SETDB2 SHROOM3 SHROOM4 SLC12A7 SLC6A8 SLC7A4 SLIT2 SMPD4 SMTNL1 SNTB1 SPARCL1 SPEN SRSF2 SSTR4 ST6GALNAC6 STAU2 STXBP4 SUGP2 SVEP1 SYNE1 SYNE2 TAOK2 TCOF1 TDRD6 TEKT1 TFEC TFPI TGFB1I1 TGM4 THSD7A TMTC3 TPO TREM1 TRERF1 TRIM16 TRPM8 TTC21A TTC3 TTN USH2A USP4 USP6 USP9X UTRN VPS13B VPS13D WDFY3 WDR24 XKR7 YIPF3 ZFAT ZFHX3 ZFHX4 ZFP1 ZFYVE1 ZFYVE26 ZNF222 ZNF345 ZNF383 ZNF433 ZNF484 ZNF578 ZNF599 ZNF610 ZNF618 ZNF675 ZNF676
Column: ijbsv17p1744s2.xls-S5_289_genes-Genes
Caption: Supplementary tables  Click here for additional data file

Genes (288): ABCA13 ABCB5 ABHD8 ACAN ACCSL ACTL8 ACTR5 ADAMTS12 ADGRB3 ADGRG2 ADGRV1 ADSS2 AFG2A AGFG1 AGT AHNAK ALG13 ANK2 ANK3 ANKRD30B ANO1 AP4E1 APC ARHGAP27 ARHGEF10L ARHGEF12 ARHGEF9 ARID3A ASCC3 ASXL3 ATG2A ATP13A4 ATP7B ATP8B2 ATXN2 BIRC6 BLTP1 BNC2 BPTF BRD8 BRIP1 BUB1 CADM3 CARD6 CARMIL1 CCDC88B CDC16 CENPE CENPF CFAP221 CFAP65 CFH CHD8 CHIA CILP CLIP3 CLTC CMTR1 CMYA5 COL14A1 COL6A5 COL6A6 CPXM1 CSMD1 CYP27A1 DAAM2 DCHS2 DDX18 DDX60 DISP3 DKK3 DMD DMXL1 DMXL2 DNAH11 DNAH7 DNAH8 DNAH9 DNAJC21 DNMT3L DPRX DPYSL2 DRC5 DYNC1H1 DYSF EBF3 EFCAB5 EIF2AK1 ELAVL2 EPHA2 EPPK1 ERBB3 ETS2 F10 FAM184A FAM91A1 FASN FAT3 FCRL4 FDFT1 FGD1 FGR FIGN FKBP15 FLG2 FMN2 FN1 FOXR2 FRMD4B FSHR GCNA GIPC3 GLB1L GPR171 GPRIN3 GSTA3 GTF2I HAS1 HECTD2 HLA-A HPSE2 HUWE1 IFIH1 IL33R IL6ST INPP4B INPP5D IQGAP2 IQSEC1 ITGB2 ITPR1 ITPR2 JAZF1 JMY KCNH4 KHK KIAA1549L KICS2 KIF13B KIF23 KL KLHL5 KMT2B KMT2C LINGO4 LRGUK LRRC27 LRRN1 LRRTM3 MAP3K5 MAP4K1 MARS1 MDN1 MGA MGME1 MKNK2 MMP10 MMP20 MROH2B MSN MUC2 MYCBP2 MYPN NAA16 NAV3 NEDD4 NEFM NETO1 NLRP10 NLRP12 NLRP2 NLRP4 NPAT NSUN3 NYNRIN OR10G4 OR8K3 PA2G4 PAX1 PCDHGA6 PCLO PDGFRA PDS5B PDZD2 PDZRN4 PEG3 PIK3C2B PIK3R4 PITPNM1 PIWIL3 PKP3 PLCE1 PLEC PLXNB1 PPARGC1A PPFIA2 PPIP5K2 PRKCB PRKDC PROKR2 PRUNE2 PSTK PTBP1 PTPRD PTPRJ QTGAL R3HDM1 RAB1B RABEP1 RB1CC1 RECK REL RIF1 RIMKLA SASH1 SAXO2 SCAP SCN2A SEPTIN14 SERPINA9 SERTAD4 SETDB2 SHROOM3 SHROOM4 SLC12A7 SLC6A8 SLC7A4 SLIT2 SMPD4 SMTNL1 SNTB1 SPARCL1 SPEN SRSF2 SSTR4 ST6GALNAC6 STAU2 STXBP4 SUGP2 SVEP1 SYNE1 SYNE2 TAOK2 TCOF1 TDRD6 TEKT1 TFEC TFPI TGFB1I1 TGM4 THSD7A TMTC3 TPO TREM1 TRERF1 TRIM16 TRPM8 TTC21A TTC3 TTN USH2A USP4 USP6 USP9X UTRN VPS13B VPS13D WDFY3 WDR24 XKR7 YIPF3 ZFAT ZFHX3 ZFHX4 ZFP1 ZFYVE1 ZFYVE26 ZNF222 ZNF345 ZNF383 ZNF433 ZNF484 ZNF578 ZNF599 ZNF610 ZNF618 ZNF675 ZNF676
Column: ijbsv17p1744s2.xls-S5_289_genes-Gene_Symbol
Caption: Supplementary tables  Click here for additional data file

Paper: PMC8120457
